Paper: PMC10880511
Source: Rummagene, which extracts columns of genes from supplementary tables. Genes are given as human symbols even where the study used another organism, and not in the table's order.

Column: CJP2-10-e348-s002.pdf-2-ETNK1
Genes (13): SMARCB1 PRDM2 LZTR1 TRAF7 KLF4 WIF1 SPOP FAT1 NOTCH1 NCOA4 PTCH1 FES TERT

Column: CJP2-10-e348-s002.pdf-2-NCOA4
Genes (9): PTCH1 WIF1 TSC1 TRAF7 NTRK1 NF1 SMAD2 POLG PTPN13

Column: CJP2-10-e348-s001.xlsx-File_S2-Unnamed_17
Genes (51): KY BMP3 HMCN2 ZBTB8B PYGO1 GNB4 EN2 ZNF347 ZNF471 FOXE1 RIPPLY2 HBM SYT9 KCNK13 LBX2 ALX4 PPP1R14A EBF2 GLB1L3 FAM181B ADCY5 RXFP3 GSC NGFR DNAAF9 LAYN LRAT CBS ZNF461 TWIST1 FBN2 UNC5C ZNF132 OLIG2 SLC16A12 FAM162B OCA2 NPR3 ISM1 NEUROG1 GSG1L FBXL7 GATA5 GUCY1B1 SLIT1 DPYSL3 EPHA6 CALCB DRD4 ADGRA1 BARX1

Column: CJP2-10-e348-s005.xlsx-File_S4-Unnamed_17
Genes (47): ISM1 NEUROG1 SLC35F1 ALX4 CYP26B1 FGF19 PPP1R14A CCKBR RTN4RL1 GSC ZNF582 CORO6 KCNK13 IGFBP5 FBN2 ADGRL2 PPP1R42 KCNK4 PRDM13 GATA5 POPDC3 RNF150 NAV1 GUCY1B1 DPYSL3 DNAAF9 RXFP3 GLB1L3 ANKLE1 CALCB NPR3 VWC2 NKX6-1 SOX21 RIMS2 SPMAP2L TMEM59L DRD4 NKX6-2 INHBB BMP3 SHISA3 THBD NINL WNT5A UCP1 ZBTB8B
